Paper: PMC9297641 (part 59 of 92)
Source: Rummagene, which extracts columns of genes from supplementary tables. Genes are given as human symbols even where the study used another organism, and not in the table's order.

Column: 12920_2022_1306_MOESM3_ESM.xlsx-GO_gene_sets_used_in_the_GSEA-Unnamed_153
Caption: Additional file 3. GO and KEGG gene sets used in the GSEA
Genes (866): SGCB, PTPN6, SLC11A1, NUDT1, AHI1, FIP1L1, LZTR1, GBF1, STK11, NSDHL, OPN1MW, TNFRSF1A, PSMC3, NOX1, LRSAM1, TRADD, RIF1, RDH11, GUF1, WNT10A, CLSTN3, C1R, POLR3H, SSR2, DTL, TBC1D5, NUP133, TCOF1, RAB22A, ADAMTS1, GNAS, ZP3, DHX37, NEU1, RDX, FANCD2, PIK3C2A, WASL, IGF1R, BLK, BMPR1A, SLC26A2, SYNJ1, PSMD10, SPG7, DERL1, RBX1, VAMP8, MMP2, TMF1, HYAL2, SOCS1, PKD2, STK36, PRG4, SLC39A13, GABRD, FADS2, MCM2, CTBP1, TMEM106B, D2HGDH, MYL2, NPAS2, NTF3, PFN2, NRP1, PABPC4, ACTL6B, ADIPOR1, KIAA0586, WDR35, ST8SIA6, DPM2, JAK2, HAP1, LDHC, ATP1A3, RAC1, ERF, SRC, SPARC, GNAT2, HLA-DQB1, MYB, RPL18, BSCL2, NRAS, RORA, ERCC5, SAC3D1, SLC39A10, TGM1, HMGN3, TNFSF13, ANXA6, PRKRA, LNPEP, MAP3K5, RPL31, SKP2, SEC63, PRDX1, TRIM26, BMP2, LRP12, CD55, UBE2T, SPTB, KLRC4, SCARB1, SOX6, ISG15, PAK2, C5AR1, CYB5R2, PPP2R5B, HAO1, PRPF39, NDUFS3, RTP4, GNRH1, EEF2K, ABCB1, PRNP, DLAT, SPTBN5, CLPB, TGFB1, SLC30A9, PPIA, TMEM108, PRKCE, AKAP8L, IMPA1, MTNR1B, ERLIN2, SIGLEC9, FOXP3, SMARCA5, BCAP31, NME1, EXTL3, HSP90AB1, MAPK3, PTPRO, NCF1, LGALS3, UCP1, ANXA11, PLS1, SFRP1, P2RY12, MAX, PPARA, PLA2G10, LMAN2L, LPXN, PLA2G3, SLC39A4, LDB1, PEX7, TPCN1, PSAT1, C1QA, CTNNB1, NOS3, HMGCS1, CHD7, SLC6A9, WNT16, RPL12, THBS1, IL11RA, ATG5, LAMA3, RNF185, MEFV, CD40, PHF8, AQP3, PHF21A, FDFT1, PARS2, ITGB1BP1, MYO1C, PPARD, CAMK2B, RPS10, PHF14, NR1D1, SDCCAG8, HMGCL, ACSL4, SIRPG, RAB3B, FKRP, IDUA, DPM3, GPC3, CANT1, MRPL38, MTMR8, NDEL1, TYRO3, RANBP3, GOLPH3L, SURF1, TUBB3, AP2M1, ZBTB7B, BBS4, RAB34, TAF13, RAB33B, PSMA3, SMPDL3B, DNM1L, PTEN, PIGA, PAFAH1B3, NAB1, BAP1, PHOX2B, CDKL3, PLA2G7, ABCA4, PIGT, LCK, JPH3, RGS4, STEEP1, PDGFB, FBXO38, RPL30, TMOD4, RBM10, YWHAB, UBE2N, SEMA5A, DYRK1A, MLLT3, SLC6A13, CPNE1, KLF7, CCND1, AXL, STIL, SPA17, MAPK7, RAB3A, GTF2IRD1, TGFBR2, ACADVL, TP53, THOC1, CALM2, CTSF, SLC16A2, ITGA3, POPDC2, FAS, KIF25, AGRN, SNX10, PSRC1, GSS, GSK3A, PRKACB, SLC35H1, MED25, NMT1, GLS, MTMR14, NUP188, FBXW7, UBE2I, CIITA, FANCG, DNM3, GPM6A, PAM, FTSJ1, C1QBP, PTPN11, TPM2, AHCY, SOX12, SLC25A24, NPM1, TAL1, KCNN3, IFT20, DBNL, AP4S1, ALOX15, STK24, IFI27, SEMA6D, HOXA1, DONSON, LONP2, CHST3, KCNQ1, HTR3A, MAP1LC3A, PRKCH, HCFC1, CEACAM1, PSMA7, ABHD8, ALG2, SKI, PTPRN2, ARMCX2, RAB23, KCNJ13, SNCA, LDLR, MAN2A1, SNRPN, PENK, RPS7, PSMD1, TNPO3, CD247, SLC25A4, PCM1, NCOR1, SMPD1, BUB3, ARX, IRS1, MDFIC, HUWE1, ASAH1, RFC2, AIP, TDRD3, FOS, PSMC6, GATM, CDKAL1, SLC35A2, PYCR1, DISC1, METTL5, PIK3CA, RNASEH2A, BBS2, ADIPOQ, RIT1, CCNT1, PAX1, CSPP1, PLA2G12A, BRSK2, BRCA2, IL15, CDC25B, MRPS28, ITGA2, FRMPD4, WNT1, MAPK8, DLEC1, EFNB1, EPAS1, SLC8A3, CHMP4C, CORO1B, LTBR, SNX3, PLRG1, USF1, ACHE, TRIM68, UTP14C, HGS, PTPN14, KLHL7, TRIM44, CAV1, PSMA1, ITGAL, RPL26, KLC2, ATP2A1, HTR1A, FSIP2, PNPLA2, PRKAA1, ERCC2, PCSK4, DEGS1, DHDDS, TYMS, LEF1, RNF125, FANCF, CFC1, INSIG1, ISL1, AVP, PLEK, PRKAR1A, ECE1, PORCN, TRPV4, SLC16A6, TNC, TBC1D3C, OR2T2, MAFB, IL6, COPG2, CD19, LTA, ENO3, PA2G4, MTRR, CD38, IGF1, PCCA, SCN4B, MAP4K2, DCX, CPAP, NFE2L2, BPI, XYLT1, ZSWIM6, MAP3K7, CAPNS1, TCF15, ADRA2B, SLC8A1, ATP7A, BBS7, PRKACA, CAV3, PCOLCE, FOXF1, SLC1A4, MYH3, HESX1, SDHC, SMO, DEPDC1B, EEF1A2, ITIH1, GBA1, PPP1R8, HACE1, TRMT1, FREM2, SKIL, SUPT6H, APOC1, CCL5, ZNF408, CA4, SLIT2, KRAS, RPS27A, ID2, FLCN, PEX5L, MC1R, MCM3AP, MICB, B4GALT7, MADD, ROCK2, CDKL5, PACS1, KREMEN1, ADAM17, MUC6, HLA-E, AK2, MRPL19, SUPT5H, MBTPS2, ATP6AP2, PIK3R1, ERCC8, POLR3A, DHODH, RBPMS2, UBA52, CD151, APOA1, POU4F1, PEA15, NCF4, STX16, CAPZB, RASGRF1, PSME2, RAB5B, KISS1R, OR2T35, MEIS1, VEGFA, BBS1, INPP5D, ASNS, GLI3, HLA-DQB2, LRPAP1, NLGN3, IL2RG, HSD17B4, HCRT, ZMPSTE24, RLBP1, USP27X, RIPK2, GHSR, TSC1, APC, PCBD1, ELN, CASP8AP2, SBDS, AZU1, TAF4B, NTSR1, RANBP17, PPP2CB, TNFSF18, WNT2B, NSD1, MAPK1, SNX12, RAB8B, USP14, ARF1, PLVAP, EVC2, HLA-DPB1, SUMO1, TRAK2, CWF19L1, EIF2S2, MCPH1, MECP2, BRAF, MYBPC3, HLA-DMB, RASA2, MYBL2, CCL19, COLEC11, FKBP6, ANTXR2, TBC1D14, FGD6, BMP1, PTRH2, KCNAB2, NME2, NGRN, DOCK6, CITED2, KCNA1, TWIST2, LPIN3, RPL5, BCL6, WAS, OR2L8, GLUD2, SGPL1, IL7, PITX1, PSEN1, IL4R, CHST10, SMARCC2, IL1B, DYM, VRK1, APEX1, MKS1, PPP1CA, PBX1, PEBP1, IER3IP1, KRT1, TERT, TPH1, ANKRD11, CLEC12B, KMO, CD274, PTPRC, ABHD1, UNC13D, CALR, AFTPH, MYCN, BLM, NTNG2, CHMP4A, CACNA1A, XRCC3, TFDP2, SHMT2, NUB1, MAPT, RPS3, PLP1, IL4, HOXD9, GUCA2A, SLC35A5, SIPA1, GPR35, RARB, HOXB1, EXOSC2, GRK4, STAG1, CLN8, SCN5A, SLC34A3, GNA11, DYNC2LI1, HERC1, PARP9, CAV2, CD2AP, NFKBIB, TSSK3, KIF11, RBPJ, CD3E, UNC13A, TYK2, CASP2, TGIF1, FADD, DYRK1B, PPP2R1A, BTD, PSME1, CDK5RAP3, LSM8, HPGD, ACP5, RERE, RAC3, RHOA, FEZ1, CDC5L, HRH2, GNAO1, LTBP4, P2RY1, ZMYND10, TOP2A, SYMPK, OR52B6, ABCD4, PRDM14, RCBTB1, GPSM2, DVL1, ZFP36L1, TWIST1, IAPP, TRNT1, VPS13B, OXSR1, STRN, MRPL11, OSM, NHERF1, DNAJA1, OSGIN1, FANCL, LAMA1, HBG2, MCCC1, KIF14, PPP1R12B, KRT16, RPS6KA3, RRM1, IGFBP2, USP9X, SMAD7, CD84, GAMT, TCIRG1, NSUN2, SPI1, SLC5A6, NOL3, DNAJB14, TOP3B, NAT8, MAP2K6, UBE3B, MAD2L2, SCNN1B, PRKDC, NFKB2, PIK3CD, LMNA, COL1A2, WNT11, NUS1, PRTN3, PEX11B, CAMK2D, PPP1CB, MEIS2, SLC27A1, CAMP, HK2, BMP6, MDH1, DECR2, MACF1, OR4K1, GPX6, NUBPL, NTRK1, BCHE, KCNG1, RIOK2, UBE3A, EXOSC3, KIF24, XPO1, FCGR2C, BCL10, TFAP2A, MYO1D, VIL1, VEGFB, ATP8B4, SEMA4A, CST7, NR3C1, ITPR3, CNOT7, GDF3, CXCL12, RAB11FIP1, HTR2C, CNOT12, OR2C1, PRMT7, STAT5B, VCP, CCT6A, WDR81, COPB2, HSPA1L, JAM2, TUBE1, PTK2, PTPRJ, ITGA4, ITPR2, CXCL9, PARP14, EXOSC5, HOXA5, POMGNT1, LLGL1, CD68, ENTPD5, PRKCG, HSPA1A, PYGL, SLC25A22, GSTA4, GSC, FECH, FLNB, PDE4DIP, CHMP1B, PSMD12, CD99, LIG4, SP100, PSMD11, IQCB1, SMAD4, VPS37A, PGM2L1, SPTA1, CLDN18, HAVCR2, GAB2, RPS6, FOXH1, SHH, BAG4, BID, MAP2, NAGA, YBX1, RAD21, FAM111B, SENP2, TNFAIP3, CAMK2G, VCL, CAPN3, PGK1, PICK1, GAS1, WAC, GBE1, SCARB2, FGFR3, CCDC66, ADNP, COL11A1, PLK1, PRKCI, IL1RAPL1, RAB14, CD14, BCL2, CCBE1, DERL2, EDN1, PRSS8, TMTC3, PDE6D, ERCC6, STAR, HSPD1, CDC25C, DDI2, PIK3R3, SFRP2, GPRC5C, CRISPLD2, COL6A2, SLC29A3, MT1X, INSR, SPIB, FLNA, LITAF, OPA3, IKBKG, TRRAP, REV3L, PTPN12, IFIH1, IRS2, ITPR1, PIGN, OSGEP, TLR7, SPOP, SRP54

Column: 12920_2022_1306_MOESM3_ESM.xlsx-GO_gene_sets_used_in_the_GSEA-Unnamed_154
Caption: Additional file 3. GO and KEGG gene sets used in the GSEA
Genes (866): NUP98, NPY2R, PCNA, RAB5B, IDE, HOXA7, ANAPC11, AVPR1A, NR1D1, CIC, LIPH, ITGA5, RIPK1, CNOT7, NTRK2, TBX3, OTX2, PPP2R5A, IDH3A, MAP3K6, MTX3, MYO9A, RYR1, RBM41, BCL2, APEX2, SNX3, TMOD3, TRAPPC6B, PIGN, STK4, PTEN, NUAK2, LETM1, RRM2B, NOBOX, MAP2K7, SPRED3, TNFRSF13B, OXTR, CAV3, GALNT4, TLR8, BTK, POMP, ANKRD27, RPS6, FOXF1, YARS2, GNG12, SERPIND1, RPS28, WRN, CALCA, ARID1A, RPS3, AKR1C3, PIGV, FOXE3, AURKB, PNKP, NT5DC2, PCDH17, ANK3, PTK7, PLA2G3, EHHADH, SLC30A6, PRR7, IDH1, PIGL, PPIA, ZSWIM6, TBX22, PHLDB2, PAFAH1B1, SETMAR, BCHE, PEX5, TYRO3, CLTC, APH1A, CLTCL1, LST1, EPDR1, ANTXR2, VEGFA, RAB6A, SIAH1, SRI, IVD, CRTAM, RDX, CAV2, TBCE, NIPA1, SLC8A2, IFT80, CPSF3, GTF2IRD1, SLC13A5, SNAP25, LRRC59, ANXA7, HLA-DQA1, PSAP, PSMA4, THOC1, ITGA4, SCN5A, PFKM, FADD, PTPN11, SCYL1, KLRC4, CSTB, STAT3, PHACTR1, BRCA2, LRP1, TNNT1, MYO1E, TAF3, TRRAP, IL1RN, SLBP, ERCC4, CDC25C, MRAP, MPL, SLAMF8, PGM3, DUSP21, PDE8A, CAMK2G, FLII, RRAS, PPIB, VEZT, PTN, MME, NME2, ETFDH, PEX7, HMOX1, COL12A1, RB1, TRIM14, STAC3, COX4I1, PLSCR1, C19orf12, KIF1B, MOV10, ITGA2, HDAC1, HSF1, CSPP1, FANCB, NPFF, DHX33, HOXB1, ATP6V1A, SLC16A5, IQSEC2, PTPRA, ITGA3, ARHGAP18, NEDD4L, RNF111, LILRA5, ZNF593, TMEM126B, MMP8, GOLPH3, CASP3, DGCR2, B2M, TMEM119, GMFG, USP21, DMXL2, NCAPG2, KIF15, AMPD3, SDCCAG8, LY9, DMPK, KIAA0586, HLA-DQB2, CDK5R1, YTHDC1, IL6, RYK, SH3PXD2A, RAB11B, TMCO1, RDH11, MAF, CEACAM6, EPX, PAK3, SLC2A1, NSFL1C, SEMA4A, SLC9A6, NTRK1, FBXL17, PTX3, DKK1, DAG1, USP36, GOLGA7, GSK3B, YWHAE, HCFC1, ERCC3, XYLT2, WDR81, IFIH1, SEH1L, IL1B, DYNC1H1, SMU1, GALNT14, MYO1C, CCND1, SON, GNAO1, MAP3K1, ZMYND10, TRPT1, TIMELESS, CYCS, MMP3, MAP7, HLA-DRA, STT3B, SQSTM1, CLDN5, PIK3CA, POLR1D, HPGD, SLC35D1, SKI, TMEM67, NCF2, SOD1, TRHR, TTC8, TBC1D24, PRKCD, UVRAG, PLA2G4A, PRKAR1A, PDE4B, TP53BP1, GRPEL1, PSMD12, ZNF462, SIN3A, NAB2, PDK3, MCM3, CAPN3, ILF3, PLP1, COL7A1, BARD1, CACNA1A, TNFSF18, RPP25, CWF19L1, STX17, FH, CTCF, BST2, PTPN1, NUS1, TSEN34, AIFM1, RFC1, ARL3, CD36, ENPP2, SCN10A, HUWE1, ABHD5, INTS1, PDE6G, SOX13, NR2E1, HTRA1, GABRD, PAFAH1B2, MUC1, FGF9, HDAC4, VPS13D, PYGO2, MBD2, ZFP36L1, LMOD3, IGF2R, PITX2, SAXO6, MOAP1, BAX, PDZK1, HNMT, JUN, DAP3, EPHA10, SLC12A2, CCNT2, PKD1L3, KCNQ2, SSB, RERE, PEPD, FAM20C, FZR1, NAV2, MEN1, GTF2H5, ACP5, MERTK, POLA1, PICK1, TGFBR3, MAPK10, CNKSR2, DYNC2LI1, NSD1, PCCB, PIK3C2B, HERC1, NAGA, MAN2B1, SMARCE1, SEMA5A, CDK4, RBBP7, PIK3R1, STXBP1, MAP2K1, FSIP2, LAG3, PCSK5, FGF23, MKRN3, KYNU, IMPDH1, DUOX1, BCL10, DSP, GCDH, DCTN1, UMOD, ELN, ICA1, SLIT2, SLC4A1, MYADM, METTL2B, TBL1XR1, FURIN, APP, C1S, NR1H4, PPCS, BRSK1, GTPBP3, ARHGEF6, IRAK1, VANGL1, DDX3X, KIAA0319, LDB1, ILK, PNPLA2, TOP2B, AXL, TPM1, IGFBP6, SPOP, GNB4, EXOSC2, IFNG, UCP2, CALM1, PAX8, PIGC, PTPRR, GPC3, TRPV4, FGD4, MAPK1, ARHGAP15, HOOK2, CD46, CYP26B1, PRKAA1, TCOF1, RNF113A, CRELD1, MEF2A, DCLRE1C, NOTCH2, DEAF1, IL12RB1, SRC, SEC23B, MCFD2, HSD11B2, NDUFS7, TRIP11, APC, ITPR3, CDC25B, PLA2G4C, AMIGO1, EXTL3, SUPT7L, BTRC, NDUFS1, USF2, CHSY1, SLC39A13, CYB5R1, MDM4, OR2AK2, PAX2, HTR1A, ANK1, BCR, JAK2, IL23A, KCNMA1, RFX4, SYNJ1, DDX59, PNPLA8, PIK3CD, IRS1, DNAJB12, WT1, C3, CA2, PSMC4, MRPL12, MT2A, FOXP3, RAB4A, SAR1B, PLN, ITK, NSF, VCP, ZNF41, TRIM46, MYO18A, IL21, STK11, SCNN1A, SFTPD, TACC1, SAFB2, REN, MR1, MCOLN1, ARRB2, ARHGAP19, SRD5A1, KRT16, HOXB4, TARBP2, ZNF207, IAPP, GUCY2F, BBS4, NPR1, KCNJ14, F8A1, XBP1, BCKDHB, MMAA, PDCD2, TRIM8, KRT18, PRKACA, MAPT, UBE2V1, CSNK2A1, MAPK13, ANAPC4, ALDH1A2, CDK6, DVL1, PEX6, IRF5, UNC13A, SMAD3, HACE1, SCG5, TCF3, CBX2, TPI1, POLG, CHID1, ZBTB20, REG4, NDRG4, PINK1, HCRTR2, ABCA1, ATP7A, RILP, NR1H2, BCORL1, FBN1, PDCL3, SERPINI1, PIGY, QKI, PPP3CC, PIN1, USP46, DHDDS, IQCB1, ANAPC1, PIP5K1A, USP27X, MGAT2, LEP, TAF5, EXPH5, HCRT, OR4C45, LIPE, LRRN3, ERCC6, GP1BA, TRADD, PTK2, HTR1D, HIRA, TNF, RPL30, PSMB1, SETD1A, CCL20, UBA52, PPHLN1, RHOBTB2, TGFBR2, CCL7, GSN, NCOR1, TACR3, LRP12, ASH1L, GSTM1, HMGCS2, ANXA1, HSP90AA1, TAF1C, LRPPRC, SLC25A24, PCBP4, HLA-DOA, TUBG2, SNX4, CSDC2, CREBBP, PSMD2, OR9G9, PEX10, MRPL9, WNT1, CD40LG, PPP2R1A, BTC, CLIP1, GATAD2B, MAP2K4, PRKCZ, CAD, MPDU1, HLA-DQB1, SMARCC2, NONO, UBE3A, TGFB3, PSEN1, OAZ3, NUP107, SMTN, TRPM2, JPH3, NUP155, ATM, CORO1B, CHMP7, PPP1R10, PYGM, LTC4S, RP1L1, MECP2, CCL21, FAM3B, RPL27A, AP3B1, OPA1, KIR2DL4, MKKS, TCP1, CEACAM1, F9, SLC4A7, ADAM9, CAMK2B, MTHFD1, MRPS18B, KDR, SLC25A1, SSR3, TIA1, HTR3A, IL18, RNF13, CEP57, SDHD, KCNJ2, SDHA, BRCA1, DVL3, PRMT2, PUS3, PRKCQ, TGM2, TAOK2, ITPR1, TUBB2A, DERL2, KCNH2, ARID1B, SREBF1, SS18L2, TMEM129, CANT1, LAMB3, RPL11, NEB, PDIA3, SLC12A6, TRIM54, ANG, MRPL36, RAE1, OR5K2, NDUFA10, PPP1R9B, NRAS, DGKZ, SRY, PGAP1, PLAG1, PHGDH, RPL18, TRNT1, ABHD6, USP9X, EXT1, NPPA, PRKACG, WAC, AUTS2, TIMM9, SPAG9, ERGIC1, PABPC4, RIOK2, RRAS2, NXN, BMP7, HIF1A, SLC8A3, TXNRD2, POMGNT1, CDC42, WFDC8, CD74, APOC2, AEBP1, ARHGEF7, ZBTB7B, ZDHHC2, YTHDF2, WDFY3, MNS1, RAB5A, PPARA, OR8J3, PSME2, PPP2R3C, CACNG8, DNM1L, SAV1, FBXL15, IRF6, SLC1A5, NR4A2, B4GALT7, ZFP36L2, CRX, ACVR1, CNOT4, TRAF2, RPS7, RPL5, GSTO1, PRDX2, PARD3, MADD, HSPA1A, DST, S100A10, ADIPOQ, LIPA, MAP3K4, SYCP3, DOCK6, ATP6AP2, FLI1, PPM1B, BLOC1S2, DCXR, HECW2, CYP4F11, PCK2, BBS2, MYOT, CD180, AIP, HOXA5, BIN1, NFKBIE, UBB, CASP8, MAX, SDCBP, KCNAB2, RIT1, BMPR1A, FKBPL, PARN, DNAJB6, ASCL1, KIF22, KHK, ACAA1, CKAP5, LAMA2, CCL3L3, SUMO4, RPS24, EFNB1, MYO1D, SLC22A11, HBB, RALB, WDR19, ALMS1, MCF2, NCF4, IL4, CALM3, PIGT, NOG, RAD21, GNAI3, MMP1, PABPN1, CDH2, PIK3C2A, KRT6C, TP53, MIF, LTA, RELA, NOL8, PHB1, SLC38A4, D2HGDH, PRKCH, SLC6A11, NDN, MNDA, ICAM1, PRDX5, GGCX, ARX, CAPN2, SYT17, KEL, TRPC1, NKX3-1, TSC2, ABCC6, PPP1CB, SPTA1, ANGPTL6, CFHR1, MAPK9, IRF1, SSH1, IGF1, ZBTB7A, WNK1, PRM3, SOX10, GBF1, GLI3, GALK1, CILP, GAS2L2, PRKCI, SMCHD1, PRNP, TERT, OCRL, GABRG2, GPT, PER2, ABR, SRD5A2, DBT, RPL14, DPAGT1, SAMD9, SH3PXD2B, HCN1, GNA14, COL6A2, HSPA1B, ALG13, MAD2L2, IQGAP1, TASP1, PACSIN1, ATR, VPS4B, INSR, AP4S1, NPTN, ROCK2, ANTXR1, HMBS, IL5, RPS29, SLC25A11, RAB23, LMNA, COL2A1, DYRK1A

Column: 12920_2022_1306_MOESM3_ESM.xlsx-GO_gene_sets_used_in_the_GSEA-Unnamed_155
Caption: Additional file 3. GO and KEGG gene sets used in the GSEA
Genes (844): IDH1, OR6F1, PPP1R3F, SYK, PRKCZ, IQSEC2, FZR1, ZDHHC9, KLHL17, LTB, CSF3R, IL10, CCNB2, USP14, LYN, EXOSC9, HOXA7, TPR, BMPR2, RHOB, LRP6, RNF135, SOX10, SLCO4C1, SEH1L, ZNHIT3, SPAG9, RPL18, CLCN4, KCNAB2, KCNJ15, CELSR1, NANS, MAPK10, TAF1, RAF1, IL4R, BLK, MFN2, CDH23, EPAS1, NDFIP1, LMAN2L, EPM2AIP1, PPID, SNAP25, CANT1, CAMK2N1, VDR, SH3KBP1, PTPN11, FANCA, MIS12, RTEL1, MIPEP, COG3, GMPPB, GNAS, TCP11, P2RY1, KCNJ10, MMP9, EEF1A2, EIF2AK3, GNL1, MECP2, PMM2, FOXP1, MBTPS2, CCL8, ZFX, CPT2, DUS3L, DNAJC1, HSPA1A, NUP93, HIVEP3, ITSN1, BAX, ENPP7, RAD21, PNKP, PAM, ITCH, UBE3B, PDHA1, GLB1, PDPK1, ERCC8, MRPL42, MYO9A, NMNAT1, MED12, SLC10A7, PTPRC, APOF, MPND, MTNR1B, CDC7, SOCS1, KHK, HDAC4, TBX18, AXIN2, SLC13A5, ATP1A1, AMMECR1, STAT5B, NEU1, CACNA2D3, CUTA, ZMPSTE24, IL33, TCOF1, SIM1, ID2, VPS13B, SOCS7, WBP11, MUC1, DRG1, VPS33B, CALCA, ILK, TAF6, BAG4, BCS1L, JAK2, XYLT1, GLI3, GATAD2B, HLA-DPA1, RING1, ZC3H15, LAMA2, METTL5, GMNN, ZMYND10, DHH, RAB11A, C1S, MICAL2, NDUFA11, GALNS, RBPJ, MCF2, KCNH6, SKP2, PPARD, BMP2, TFRC, RNF6, TLR9, MCM4, ACACB, TRPM7, FAS, GAL, GSTK1, SLC27A4, IRAK2, KEL, PRKAR2A, SERP1, SLC25A31, SEC24D, STAC, DNAJC19, UCN, SEL1L, LAX1, SREBF1, PLAU, MYOC, CDKL5, STIL, ERRFI1, SHH, WIPI1, PTEN, DICER1, HMGN3, MAPRE2, PSMA6, MAP2K5, GPR68, PIGT, TWIST1, MMP26, OR51E2, SLC6A15, SON, ATP8B1, NDUFB8, PSMB2, PRKDC, CEP57, ODF2L, RAP1A, NIN, SIL1, CXCL10, MFSD8, CPLX4, COX7B, POLR3B, TREM2, EDA, NDST1, MAPK8, ACTN2, GSTM2, TP53RK, LGALS1, HEXB, PDE4D, TRIM21, GP9, ADAMTSL5, TRIM37, GTF2E2, GRIA2, KIDINS220, SFRP1, CFL2, ACO2, CXCL14, CWF19L1, MTRR, ACTL6B, RAB1A, AACS, PODXL, GDAP1, PTBP1, PEX11B, STAT1, NFKBIA, PDLIM1, TYROBP, PRMT1, CLCN7, ABL1, ACTA2, PSMD1, ARX, DLL1, PAWR, LAMP1, CD38, TRAPPC4, UCHL5, FBXW11, SLC1A7, SDK2, EZH2, CACNG6, MMP14, TRPV5, KCNJ1, CRADD, EXO1, CACNG5, PEX1, MCM2, RNF103, MEGF10, UBE3A, UCP3, AGPAT2, BUB1, NUMA1, NEBL, EBF3, STEEP1, GSTP1, PITX2, FXR2, SERPINH1, KIF15, DMAP1, ANGEL2, NPM1, ITPKB, NSD1, ZFP36, ARHGEF5, ERCC6, ITGA5, RCN1, RPS6KA5, SCN7A, CAMK1, ZNF516, HTR1A, IGLL1, ZYG11B, ARL3, MYC, ABCD3, PPP2R1B, HLA-DQA2, TUBGCP6, AKT1, F8, MYO5A, GPAM, ERCC5, PSMD13, SOCS5, CMKLR2, SMO, SLC35A2, LYL1, HUWE1, KCNN3, DAG1, AKR1C3, CTNNB1, HSP90AB1, CLIP1, TACSTD2, SOCS3, GPAA1, RIN3, C1orf35, PPP1R12A, PPP3CA, PPARG, FLNA, ASGR1, PRLR, ATP6V1B1, POLA1, CA2, LATS1, PBX1, WNT1, ARHGEF10, RAB8B, PIGG, MED25, FLII, TPM3, SH2B1, PHB1, CACNA2D2, SAXO6, RIPK1, UBE2O, BBS9, PML, KPNA1, GTF2IRD1, POLR1A, ANKRD27, FBLIM1, USP9X, SRP54, PHLDB2, HTR2A, FKRP, TIMM8B, ALDH6A1, SLC4A8, LMNA, SLC25A16, IMPDH2, XRCC1, RFC2, IL6, KCNQ1, TGFBR3, SAMD9, PLA2G6, CAMK2G, BCL2, AMACR, BBS4, BCL2L1, PMS1, PAG1, COQ9, HOXB5, METTL3, NEK1, LRP12, MDK, POPDC2, MMP3, ATP6V1A, ACTG2, ANGPT2, ACAD8, PIGK, ATP2B3, SKAP1, TGM3, MAPK1, HTRA2, CLTC, GNPTAB, ACBD6, MRPL24, SLC9A7, C1QBP, TRH, CABP4, DNM1L, B3GNT5, HTR1D, TBL1XR1, XRCC3, SLC25A24, PSMD3, PSMA5, NDUFS2, NAGA, RNF13, TBC1D24, REPS2, MAP3K1, PCK2, RAB11B, TBL1X, PLEKHA4, IL6ST, LZTFL1, VIP, TRIP11, CLEC7A, RPS6KB1, PLXNA3, SGCB, NR1D1, NFKBIL1, HTRA1, PDGFRA, RELA, DPH5, F11R, TNFSF13, ANG, B4GALT4, SLC8A1, HP, MVD, LCP2, NPHP1, PPP2R1A, NFKB2, PNPLA2, GJB3, CLDN16, CDC42, RPS9, TP53INP2, APC, KLC2, TLR2, MNAT1, APOA1, MMP8, RGS1, CLPB, ACADVL, LIN7C, YEATS2, PCBP2, IRF2BP2, NNAT, UBA52, DENND4C, SKIL, HLA-B, FOXRED1, RUNX2, TNFRSF14, PTPRQ, HECW2, DLX4, ATP2A2, CHST8, CAPN3, ELOVL6, TAF1B, MMP1, SIRT7, POMGNT1, RAB27A, TRRAP, LMOD3, CASQ1, HMGB1, RRAS, SLC9A1, SET, NRCAM, CCND1, CHST3, CHD7, RPS7, FANCF, RPS24, PIP5K1B, IFT57, NOL3, FANCC, RPL38, UBE2T, NCK1, TFDP1, NEUROG1, MDC1, DKC1, SCN10A, RAB23, SCN5A, CNOT6, KLK1, SQSTM1, ATG5, AFF4, PPP1R3B, SLC39A13, EVC2, TOR1A, PGM3, RAI1, A4GALT, MAD2L2, PHGDH, FTSJ1, UBC, SLC2A4, NTSR1, RAB5B, ITGB1BP1, TNPO3, PERP, ITPR2, HERC2, PIGF, RDX, CRLF1, NR2C1, MEN1, SEMA3E, FANCL, PIK3C2B, TXNRD2, C5, TSPAN7, KIF13A, ESR1, IFNW1, TOP3A, ARF6, PTDSS1, RAB13, MTMR9, POLDIP2, ETHE1, GABRD, MYBPC3, PPP1R3A, TBX20, NEFL, LPP, FEM1A, RAPSN, TCF7L2, VEGFA, PSMC5, PGAP1, FYRD1, ERCC4, PDCD4, UBB, SAV1, VPS28, WNK3, EEF2K, IFT80, SORL1, FOXH1, PSEN1, PTPN1, GSK3A, ADAM9, DNAJC5, AK3, PSMD12, ZNF41, CD36, ASH2L, SETD3, ARG1, OR2A42, TPM2, CD40, KIT, MRPL20, IRGM, WASL, CDC42BPB, NAGLU, SERPINE1, VAC14, TNFAIP3, TGFB3, CD276, CBFA2T3, YWHAG, CD74, CIC, SLC16A2, ITGA4, SCNN1B, KLHL7, RBMXL1, ULK1, RPS29, COG1, RPL28, OR2L3, NR1H4, AIFM1, HDAC2, WNT11, MRPL34, NTNG2, ST8SIA3, STOML2, RAB3B, ZDHHC1, ADARB1, FBN1, TNFRSF1B, SNCA, HMMR, CTBP1, HIP1R, CCL21, KLF13, PIK3C3, SPATA2, PDE4A, TSG101, INS, SCO2, SPAST, HDAC1, TMEM98, MADD, GPM6A, IRF4, DYNLL1, STK3, PDGFB, BICD1, CTDP1, LILRA5, LIPC, M6PR, HLA-DRB1, PBK, MAX, HGD, OR5K4, SSH1, IRF1, ADAM17, ISL2, GNB1, ISL1, RGS11, DCTN5, ITLN1, COL1A1, MED18, RPL11, FBN2, MAP1LC3A, COL14A1, NTRK2, DPYSL5, RIPK2, CHSY1, MYO10, PSPC1, EPHA6, PSMF1, CUL7, HLA-DRA, DCX, PIGC, ADI1, MCOLN1, ZIC2, SURF1, PLEKHA5, HOXD13, RAB5A, CXCL11, REV3L, PEX5, CARD9, SLC35B3, SRF, GZMB, PRKCI, PLEK, FASLG, F5, ZBTB20, CLIC2, CAV1, ZAP70, TFB2M, NUP155, C12orf57, NUP37, CRB2, SCARB1, MCTP2, CDC73, MAPK3, TAF5L, OGT, ANGPTL4, LBP, PRKCD, SLIT2, COG4, BMPR1A, NCOA3, TGFB1, BRCA1, VRK1, SDHB, BRAF, SGCE, COX15, KRTAP1-5, PIGN, GNAO1, PORCN, LRRC32, IREB2, TRAIP, PEX10, MDH2, EIF1AY, LPGAT1, CACNA1E, ITGA2B, ITGB1, C2, SPOP, JMJD1C, BMP5, NTRK3, PIGY, POLB, ITGAX, GIT1, GRIK5, IKBKB, ERCC2, NLGN4X, IL23A, PIP5K1A, TRIM14, BAZ1B, TBX19, STOX1, RPL35, ARHGEF18, SLC6A12, CASP3, PRNP, RANBP2, PKD1, PTTG1, CASK, ARRDC5, MRPL44, GUK1, SLC16A4, WDR33, PKLR, RAC1, HSPA1B, MEF2C, HIRA, PLP1, HMGCL, MAFG, SESN2, SMAD4, BMP6, HLA-DOB, SARS2, VIL1, BTD, DBNL, PRKAR1A, PAIP2, PICK1, HPGD, RTN4, RYR2, BRCA2, CCR1, BECN1, UBQLN1, TXN2, ARID1B, BANK1, SAR1B, BTK, POLR1B, ARHGAP9, IRX4, PCDH12, SOD1, EPB41L5, NFIX, GOSR2, NCF1, MAP3K14, COMT, KCTD1, TMEM39A, NOTCH2, KCNQ3, JAG1, KCNJ2, MAP2K1, PKN2, UBQLN2, COL2A1, PPP3R1

Column: 12920_2022_1306_MOESM3_ESM.xlsx-GO_gene_sets_used_in_the_GSEA-Unnamed_156
Caption: Additional file 3. GO and KEGG gene sets used in the GSEA
Genes (860): ANXA6, RNF8, COLEC11, MTHFD1, COQ2, SKIC8, SNX1, SLC35D3, MIDN, MDK, OR2T33, NDUFS2, NR0B1, LIPT1, PSMC6, PBX1, NUP85, IQGAP1, MFAP4, GRIA3, RPS24, SEMA5A, DDOST, TXNRD2, PRKAR1B, LEMD3, MAPK1, SPARC, SNTA1, CCNE2, MPO, NONO, DYNC1LI1, CP, STYX, ZDHHC7, ATAD1, TCHP, TTK, PRKCQ, SLC23A2, ZNF207, TAF7, KRT20, LAMC1, FLNA, BCL3, SIRT6, SEMA3E, PTAFR, RPLP0, PDK1, CEP135, ATP2A3, ILK, INSR, KCNB1, EIF2AK3, AVP, FBXO11, ITPA, CD47, ATAD3A, PLA2G2A, EBF3, HSPB1, VPS37A, STK4, DERA, GATM, MRPL32, BAG4, SLC12A6, FGF18, FGF9, EXTL3, OGT, HPGD, ANK3, GPR161, BMP7, BMP2, PCCA, OMG, ACVR1, CHD8, PPARA, KIF3B, AEBP1, LY6E, ACOX1, CALN1, SH2D1A, SCT, GM2A, ELN, PDGFRB, BAG3, PARN, AHI1, GNAO1, CROT, ERCC4, INSIG1, LGALS3, ITGAM, ASNS, CEACAM1, MYO5B, SCN9A, ANXA1, RPS10, RET, LDHA, FOXE3, WDR19, POMGNT1, NDUFS1, DCPS, ITGAV, ITGA1, GMDS, SKIL, ASAH1, SNCA, PPP1R12A, BCL2, MAK, GEMIN4, LRBA, ABCG8, ROBO3, BID, KRTAP9-2, SDCBP, MGAT2, CCR1, FLNB, CFLAR, JPH4, SBDS, RAC1, MTHFD1L, PINK1, ACTN2, RYR3, HCN1, SDCCAG8, BNIP3, NPHP3, TP53, TFDP2, ARRB1, KLK2, F11R, RUFY1, IL4, RAB6A, PMS2, BCAS3, ABCA4, ARID1A, GTF3C4, MAP6D1, PRKCD, CCL21, CLSTN3, BCCIP, TPM2, CCL13, THADA, SHH, STAT3, CD3E, PKIA, RARB, VPS33A, PSD, TNFAIP3, PPP1R11, CLCN4, MTNR1B, WDR35, PCK2, PRKAR1A, FCHSD2, INA, NMD3, BCOR, DTWD1, RSPRY1, OR2W3, PCNA, MMP14, HOOK1, PHF21A, NAB1, RNASEH2A, RPS6KB1, NR4A2, PKD2, NRIP1, ATP1A3, MCM6, ATP8A2, PPARG, CD1A, HLA-DPA1, GOSR1, RAB11B, APC, ACAD11, LRRC8C, MAPK8, TMCO1, GP2, GOLPH3, RAB4A, LPA, THRA, PRKAG2, CNGB1, FADD, LINGO4, TPRKB, DHDDS, BUB3, DRD5, SYCE1, DNM1L, NFIB, RAPGEF1, TRPS1, DOK3, VCP, TNNT2, TOPORS, DLG3, SRC, HYAL2, SOX18, OR12D2, PEX26, MAPK3, TSPO, TTC8, SUZ12, NUP107, DDC, CYP27B1, GFI1B, FTSJ1, LYN, CDKL5, KCNJ16, NLK, POLR3A, PPP2R5A, ZBTB16, HTR1D, POU4F1, ANK1, TNFRSF13B, FOXH1, NT5C, NEK2, CDH26, DOCK2, DVL1, MAD2L2, PML, FRG1, SON, PPP1R9B, PPCS, PIP5K1B, RRAS, SLC16A3, IK, CTLA4, DUSP22, ARF4, DBT, CD63, PSMB4, MKKS, RNF113A, ATP6V1E1, GTF2H1, NRP1, TAC3, NDFIP1, SLC8A2, GABRD, ECM1, SEC61A2, HIF1A, SEMA7A, APEX1, RPL5, AAAS, DYSF, CARD11, RAP1B, CDKL3, PRCC, ITGA5, NTSR1, GLRX2, SERPINE2, RAB13, CEP164, SEMA5B, MUC1, P2RY6, LMAN2L, PTPN11, KIF11, DLL1, OGFOD2, CTSF, ID3, NR1H2, ITPR3, MAP3K12, C9orf78, NSD1, MXRA7, STIM1, MRPS34, PBX2, PTPRE, PSMD2, ACACB, SLC6A13, RPL23, NUP133, C3, RAB11A, ADIPOR1, KALRN, CD3G, CD74, NHLH2, WDFY3, WWOX, MCM5, TFDP1, ZP3, PRMT7, MSN, NF2, RRBP1, INS, RAD54B, CLIC2, BRPF3, ATP6V1B1, XRCC3, IL6R, KPNB1, NDE1, BAD, MAGEL2, STARD5, EED, GRIN1, EPHA6, ELOVL2, YARS2, POMT2, TAF10, P4HB, ROCK1, KLK10, BBS1, SCARB2, ITGB1, IRF2, HSD17B8, PYCR1, MAP2K7, HTR1E, SERPINB2, MAFB, NPHP1, LIMS1, LBP, ACVR1B, USH2A, AKAP12, HELLS, TNFSF12, ITPR1, SETMAR, KCNJ2, AIP, CPT1C, PF4, GSTM3, C2, PHGDH, MYO9A, SEC23B, MERTK, TULP3, AVEN, CTCF, CHN1, EPAS1, TUFM, EEF1A2, TP53RK, SORD, NUP88, RFX2, MCOLN1, PIK3CA, FYTTD1, EVL, CNOT12, MYOC, GNAS, CD40, INPP4A, CRADD, FBN1, B4GALT3, CUL7, ERCC2, HSPA1B, CDC42, PENK, ANAPC5, SOAT2, PRKRA, ZFP36L2, ZNF41, TBX3, PCBP2, COX7B, B2M, SSH1, RUNX1, NXT2, LAMA3, KDR, KIT, BMPR1A, WNT16, EFNB1, IL4R, MAF, KIF15, HSPA1A, ACBD5, ZFP36, BBS2, MEIS3, SLC29A3, METTL3, ITSN1, HAVCR2, KIF1B, VHL, UBE2N, PSAT1, RNF6, LSP1, HGF, TRPV1, PI15, CTNNB1, SLIT2, IL1B, SAR1B, PPM1D, CAV2, CCNH, SRCAP, PIGG, GTF2IRD1, PRKAA1, IL15, WNT10B, RORA, PACSIN1, MSR1, STOX1, IGLL1, MAML2, GMPPB, TXN, IRF7, MBIP, SUV39H1, ST3GAL5, COG6, RNF26, PITPNA, GNS, KIF5A, TAOK1, HPD, WNK2, COG4, ASAH2, POLG, PLXNA3, ANKFY1, GHSR, ACOX2, LEP, SPOP, HDAC4, ERCC6, SUPT7L, TMEM14B, JARID2, DLAT, APTX, TAF4, PHF8, MCM3, RPL15, ZNF365, OPA1, RRM2, TRPV5, ATP8B1, THG1L, PIGN, COG1, PPP2CA, CYBB, ANG, ASXL1, MCTS1, ATRX, PEX1, ABCB11, BBS4, ITGA2, PTPN6, SLC8A3, CYP2R1, SMARCA4, TAX1BP3, FRAS1, XYLT1, HCFC1, HS2ST1, SMARCD3, CNOT3, DAG1, SLC25A24, PPP1R3D, BCL10, KCNS1, CCL28, ADIPOQ, PITX1, SMO, TTR, FLII, RB1, FOXP3, HBA1, XRCC2, IL10, CD81, COL1A2, FASTKD4, KCTD17, RFC3, ITCH, EXOC4, QKI, ZDHHC8, UBE2T, IL1RAPL1, CCL23, BAIAP2L2, MVK, MAP4K4, IFNG, HLA-DQB1, USP9X, ALS2, TBX18, PPM1F, SLC9A1, CALR, GTF2H5, UBE2V2, KIF2B, GATA4, PDGFB, RPS6KA5, GPC3, CASQ1, SERPINH1, GALNT17, NCK1, PPP3CA, HDAC2, PTGFR, SMARCC2, LMOD3, PEX11B, MCCC2, EIF2AK2, RACGAP1, TGFBR2, MYO9B, EPHA4, AP4S1, SLC2A1, SFRP1, GIPC1, CLDN1, YWHAH, DOCK6, HELB, TPM4, RPL29, TRIP11, COL6A2, ACADM, NFKBIZ, CABP4, CBLB, FAM3A, TSC1, IREB2, NR1H4, GCM2, VRK1, UCHL1, SERPINF1, MMP9, SETDB1, SNX14, HEATR1, CACNB3, LRIG2, RPS6KL1, HLA-DRB3, PLAUR, VPS4B, PSMA6, RNF2, BUB1B, MDM2, PODXL, TGFBR1, PTEN, TAF1, HSD17B4, TCF4, POLR3K, CD44, SLC26A5, TBL1XR1, PKD2L1, PDGFD, PSMB3, MEN1, GMFG, RELN, GLI3, GSK3A, PLN, GATA1, EXOSC2, ARF6, CSDE1, RFWD3, PLOD1, NEUROG1, MN1, NMB, OR4C15, PTTG1, CALM3, DNAI1, CHMP4C, SLC11A2, GZMB, CANT1, WDR41, MUC2, CA9, ACAT1, OAZ1, ICAM1, HLA-DRB1, EFHC1, SLC5A6, MFSD1, WDR1, SI, NOS1, CAMK2D, PRKDC, NANS, UBC, RAB27B, SKI, A4GNT, STAR, LMNB1, CCR10, MEIS1, INPP5E, INCENP, PIGC, PLAU, VEGFA, JAG2, NLGN2, PRKAR2B, PSME1, BCL2L1, ZMYND11, ARID1B, HAT1, CD19, COL17A1, SYK, NDUFB11, DPAGT1, HOXB3, ERF, HMOX1, IRS2, OR11H12, CASP8, F8, PRNP, ZIC2, DIAPH2, MECP2, SKP2, ATP6V1B2, VRK2, C1QB, RTTN, EXT2, RICTOR, WNT1, BRCA1, KRAS, PAX8, VPS13B, MAB21L2, RAB11FIP4, NUP93, PEX19, RASIP1, OR2T35, CSNK2B, PHLDB2, PSMA1, PSAP, RCC2, LRRC8D, ACP5, SUMO3, PLA2G6, POLR1D, FANCG, IARS2, ATM, TK2, NME7, CACNA1A, LRP5, MEF2C, OBSL1, ABCD4, DCHS1, IGFBP3, HMGB2, CAMLG, RTN4RL2, IFT172, CACNG4, TGFB3, IDH2, RCN2, CHMP6, DNAJC1, GSK3B, BCL11B, ALG13, ZDHHC3, RYR1, CCND1, FAS, ACAD9, SET, TRAT1, ADAM17, RERE, SNRPB, TEK, RAB5B, CDC5L, MAFA, PIGY, BIRC5, MYO10, UBB, NDP, CPT2, RFC2, TIAM2, DYNC2H1, ARFGAP1, WT1, ALDH18A1, RNASET2, MYB, ACTB, TRIP13, MBTPS2, RAP2A, TMED9, TGM2, PIGH, GABRG2, RAB27A, WAS, UGT2B28, PCSK7, LRRK1, PSEN1, TFR2, TCIRG1, TGFB1I1, MTM1, PAK1, PLOD3, RRAGD, TNFSF10, HMGB1, SYT3, PPP1R9A, OSBPL2, SFRP2, DEGS1, FSCN1, HTR7, DOCK8, ATF4, SIPA1, PKN1, YOD1, NDUFS7
